Paper: PMC12269418
Source: Rummagene, which extracts columns of genes from supplementary tables. Genes are given as human symbols even where the study used another organism, and not in the table's order.

Column: main.nxml-Table_2-Gene
Genes (7): B2M, GAPDH, SNAI1, SNAI2, TWIST1, ZEB1, ZEB2
